Paper: PMC9707266
Source: Rummagene, which extracts columns of genes from supplementary tables. Genes are given as human symbols even where the study used another organism, and not in the table's order.

Column: 42235_2022_297_MOESM1_ESM.docx-1-No; 42235_2022_297_MOESM1_ESM.docx-8-Function; 42235_2022_297_MOESM1_ESM.docx-9-Function
Caption: Supplementary file1 (DOCX 14917 KB)
Genes (8): ATP5PF F10 F2 F3 F5 F7 F8 F9
